Paper: PMC8360653
Gene lists read by software from the paper's tables and supplementary files (Rummagene). Names were converted to human gene symbols, whatever the organism studied; row order is not kept.

Column: elife-63324-fig1-data1.xlsx-Fig1C_Proteomics_KOvsWT_sigDOWN-Protein
Caption: **p<0.01, unpaired two-tailed t-test (A, E). Source data for panels C, D available in **Figure 1—source data 1**  Source data (protein lists) for Figure 1, panels C, D
Genes (55): AACS, ABCD2, AQP1, ASPH, CALR, CD34, CES3, CNN1, COTL1, CRIP1, CSE1L, DDX39B, DHX40, F13A1, FMO1, FOXE1, GSTA3, GSTT1, H1-0, H2AX, HMGN1, HNRNPC, HNRNPK, HNRNPL, HNRNPM, INMT, LDHB, LMNA, LMNB1, LMNB2, MGST1, MRS2, MYO1C, NAMPT, PDIA4, PON3, PRG2, RAC1, RPN1, RPN2, S100A6, SFXN3, SRSF3, SRSF4, STAB1, STAT1, STK10, STT3B, STUB1, TBL2, TCF4, TPPP3, TRIM28, VPS16, ZFP62

Column: elife-63324-fig1-data1.xlsx-Fig1C_Proteomics_KOvsWT_all-Protein
Caption: **p<0.01, unpaired two-tailed t-test (A, E). Source data for panels C, D available in **Figure 1—source data 1**  Source data (protein lists) for Figure 1, panels C, D
Genes (1179): A2M, AAAS, AACS, AAMDC, ABCA1, ABCA9, ABCC3, ABCD2, ABCD3, ABCE1, ABCF1, ABCF3, ABHD5, ABHD6, ABR, ACAA1, ACACA, ACAD8, ACAD9, ACADL, ACADM, ACADS, ACAT1, ACBD5, ACE, ACLY, ACOD1, ACOT2, ACOT9, ACOX1, ACOX3, ACSF2, ACSL1, ACSL6, ACSS2, ACSS3, ACTA1, ACTN1, ACTN4, ACYP2, ADARB2, ADD1, ADGRL1, ADH1A, ADH5, ADHFE1, ADK, ADO, ADPGK, AGO2, AHCY, AHSA1, AHSG, AIFM1, AIFM2, AIMP1, AIP, AKT2, ALCAM, ALDH1L1, ALDH2, ALDOA, ALLC, AMBP, AMD1, ANK1, ANK2, ANKS6, ANO10, ANXA1, ANXA11, ANXA2, ANXA3, ANXA4, ANXA5, ANXA6, ANXA7, AOAH, AOC3, AP1B1, AP1G1, AP1M1, AP2A2, AP2B1, AP2M1, AP2S1, AP3B1, AP3D1, APC, APEH, APEX1, API5, APMAP, APOA1, APOA2, APOA4, APOC1, APOC3, APOE, APOH, APOM, APOO, APOOL, AQP1, ARCN1, ARF4, ARHGAP45, ARL1, ARL3, ARL6IP5, ARPC2, ARPC3, ARPC4, ARPC5, ARRB2, ARSG, ASAH1, ASNS, ASPH, ASPN, ASXL2, ATG3, ATG7, ATOX1, ATP5F1E, ATP5ME, ATP5MG, ATP5PD, ATP5PF, ATP5PO, ATP6V0A1, ATP6V1D, ATP6V1F, ATXN2, AZGP1, B3GALT4, BAG3, BAG6, BANF1, BAX, BCAM, BCAP31, BCAR3, BCAT2, BLMH, BLOC1S4, BLVRB, BOLA1, BPHL, BPNT1, BRD3, BTAF1, BTG3, BTG4, BZW1, BZW2, C1QB, C1QBP, C1QL2, C6orf58, CALN1, CALR, CALU, CAND1, CAP1, CAPG, CAPZB, CARF, CASP2, CASP3, CAV1, CAV2, CAVIN1, CAVIN2, CBLN4, CBR1, CBR4, CCM2, CCN6, CCNE1, CCNL2, CCR10, CCT6A, CD151, CD2AP, CD300LG, CD34, CD36, CD5L, CD81, CDC37, CDC42, CDC42BPB, CDC42EP1, CDCA3, CDK4, CDS2, CENPB, CENPO, CENPV, CEPT1, CES3, CFAP221, CFB, CHMP5, CHP1, CHPT1, CIAO2B, CISD1, CISD2, CKAP4, CLCF1, CLIC1, CLIC4, CLIP1, CLPP, CLPX, CLYBL, CMBL, CMPK2, CNBP, CNDP2, CNN1, CNNM3, CNOT1, CNPY2, CNTD1, COASY, COBL, COMT, COPA, COPB1, COPB2, COPE, COPG1, COPG2, COPS4, COPS6, COQ6, COQ9, COTL1, COX5A, COX5B, COX6C, COX7C, CPAP, CPN2, CPNE1, CPNE2, CPQ, CPSF6, CPT2, CRIP1, CRIP2, CSAD, CSE1L, CSN2, CSNK2B, CSPG4, CSRP1, CTBP1, CTH, CUL1, CUL3, CUL4A, CUL4B, CUX2, CXXC1, CYB5A, CYB5B, CYCS, CYGB, CYP21A2, DAB1, DAB2, DACT3, DAD1, DAG1, DBNL, DCN, DCPS, DCTN1, DCTN2, DCTN3, DDAH2, DDB1, DDI2, DDOST, DDX1, DDX17, DDX18, DDX21, DDX39B, DDX3X, DDX46, DDX5, DECR1, DECR2, DENR, DERL1, DET1, DGAT1, DGAT2, DHDH, DHRS1, DHRS4, DHRS7, DHX15, DHX29, DHX32, DHX40, DHX57, DHX9, DLD, DMWD, DNM1L, DNM2, DNPEP, DOCK1, DOK3, DPEP1, DPM1, DPM3, DPP3, DPP4, DPP7, DPYD, DRC11, DRC5, DRG2, DSC1, DTD2, DUS3L, EBNA1BP2, ECH1, ECI2, EEF1A1, EEF1B2, EEF1D, EEF1G, EEF2, EFNB2, EGFR, EHD1, EHD2, EHD4, EIF3A, EIF3B, EIF3C, EIF3D, EIF3E, EIF3F, EIF3G, EIF3H, EIF3J, ELAVL1, ELK1, ELMO1, ELOB, ELP3, EMC2, ENPP4, EPB42, EPPK1, EPS15, ERAP1, ERC2, ERMP1, ERP29, ERP44, ERVMER34-1, ESAM, ESYT1, ESYT2, ETFA, ETFB, ETFRF1, ETS1, EXOC8, F13A1, F13B, FAAH, FABP4, FABP5, FADS3, FAS, FBLN1, FBLN5, FBLN7, FBN1, FBN2, FBXO41, FCHO2, FDPS, FDX1, FERMT3, FES, FETUB, FGF1, FGF5, FGFR1, FHL1, FIS1, FKBP2, FKBP3, FKBP5, FKBP7, FKBP8, FKBP9, FLII, FLNA, FLNB, FLNC, FLOT1, FLOT2, FMO1, FMO5, FMOD, FMR1, FN1, FNTA, FNTB, FOXE1, FSCN1, FUS, G3BP1, G6PD, GALE, GALK1, GALK2, GALNS, GANAB, GAR1, GATD1, GATD3, GBP2, GBP4, GCDH, GET4, GFPT1, GGT5, GHR, GLDC, GLE1, GLIS3, GLOD4, GLRB, GLRX3, GLRX5, GMFB, GMPPA, GNA11, GNAI2, GNAQ, GNAS, GNL1, GNPAT, GNRHR, GOSR1, GPAM, GPAT3, GPC4, GPD1L, GPD2, GPHN, GPR25, GPX1, GPX3, GRB2, GRHPR, GRIN1, GRM2, GSTA3, GSTA4, GSTK1, GSTM1, GSTM2, GSTM5, GSTO1, GSTP1, GSTT1, GSTT2, GSTZ1, GSX1, GYS1, H1-0, H1-7, H2AX, H2AZ1, HABP4, HACD2, HACD3, HACL1, HADHA, HADHB, HAGH, HCN3, HDGF, HDHD2, HDHD3, HEPH, HEXA, HEXB, HGS, HIBCH, HINT1, HINT2, HIP1, HK1, HK2, HMGB1, HMGCL, HMGN1, HMGN2, HMOX2, HMX1, HNMT, HNRNPC, HNRNPD, HNRNPK, HNRNPL, HNRNPM, HNRNPU, HOOK3, HPRT1, HSD17B10, HSDL2, HSPA5, HSPA9, HSPB1, HSPB8, HTRA2, HUWE1, HYOU1, IAH1, IBTK, ICAM2, IDE, IDH3A, IDI1, IGF2R, ILF3, ILK, IMMT, IMPA1, INF2, INMT, INTS12, IPO7, ISCA2, ISG15, ISOC1, IST1, ISYNA1, ITIH1, ITIH2, ITIH3, ITIH5, IVD, JAK3, JPH3, KANK2, KAT2A, KCNG3, KDM5C, KDSR, KHNYN, KHSRP, KIF1C, KIF5B, KIFAP3, KIFC2, KLC1, KNG1, KPNB1, KRT7, KRT8, KTI12, KTN1, KYAT3, LAD1, LAMA2, LAMA4, LAMA5, LAMB1, LAMB2, LAMC1, LAMP2, LAMTOR1, LAMTOR5, LASP1, LBR, LCA5L, LDB1, LDHA, LDHB, LEO1, LETM1, LGMN, LIFR, LIMK2, LIMS1, LIMS2, LIN7C, LMAN2, LMNA, LMNB1, LMNB2, LMOD1, LONP2, LPP, LRIG2, LRP1, LRP8, LRRN4, LSM1, LTN1, LUM, LUZP1, LXN, LYN, LYST, LZIC, MAGIX, MAMSTR, MANF, MAP1A, MAP1S, MAP4, MAPK1, MARK4, MAST3, MAT2B, MATR3, MAVS, MBL2, MBOAT7, MCAM, MCAT, MCCC1, MCCC2, MCL1, MCM3, MCM8, MCTS1, MDGA2, MECR, MFAP2, MFAP5, MGLL, MGST1, MIA3, MICOS13, MIER2, MIF, MLEC, MLKL, MMP16, MMRN1, MON2, MPI, MPP7, MRC1, MRS2, MSRA, MT-ATP8, MT-CO2, MT-CYB, MTAP, MTARC1, MTARC2, MTCH2, MTDH, MTMR6, MTPAP, MTPN, MUSK, MVP, MYADM, MYCN, MYH10, MYH11, MYH14, MYH4, MYH9, MYL6, MYL9, MYLK, MYO1C, MYO1D, MYO6, MYOF, N4BP3, NAA25, NAMPT, NAT8, NAV1, NAXD, NCDN, NCF1, NCKAP1, NCLN, NCOA5, NDRG2, NDST1, NEDD4, NEDD8, NENF, NFKB1, NGLY1, NIBAN1, NID1, NID2, NIN, NIT1, NIT2, NLRP6, NLRX1, NME1, NME2, NMS, NMT1, NNMT, NOBOX, NOL3, NOL6, NOMO1, NOP14, NOP56, NPC2, NPL, NPLOC4, NPM1, NPR3, NPTN, NQO2, NR1I3, NRDC, NRIP2, NSDHL, NSF, NT5C, NUCB1, NUCB2, NUCKS1, NUDC, NUDT4, NUDT5, NUDT7, NUP93, NUTF2, NXF1, OAT, OLA1, OPLAH, ORC1, ORM1, OSBP, OSTF1, OTUB1, OXSR1, P4HB, PA2G4, PABPC1, PABPN1, PAFAH1B1, PAK2, PAK4, PALD1, PALM, PALM2AKAP2, PALMD, PAOX, PARD3, PARK7, PARP1, PARVA, PAX4, PCBP1, PCBP2, PCCA, PCCB, PCGF6, PDCD4, PDCD5, PDCD6, PDE12, PDIA3, PDIA4, PDIA6, PDK2, PDXK, PEA15, PEBP1, PEF1, PEPD, PEX1, PEX19, PFDN2, PFDN6, PGAM1, PGK1, PGM1, PGM2, PGM3, PGS1, PHB1, PHB2, PHGDH, PHPT1, PIGS, PISD, PKN1, PLCB3, PLCD1, PLEC, PLIN1, PLIN4, PLK1, PLOD1, PLOD3, PLP2, PLPBP, PLPP3, PLTP, PMM1, PMM2, PMPCB, PNPO, PNPT1, POLI, PON1, PON2, PON3, POSTN, PPIA, PPIB, PPIC, PPID, PPM1A, PPP1CA, PPP2R1A, PPP5C, PPP6R1, PRDM1, PRDX1, PRDX2, PRDX3, PRDX5, PRDX6, PREB, PRELP, PREP, PRG2, PRG4, PRKRA, PRPF19, PRPS1, PRRC1, PRUNE1, PSMD1, PSMD2, PSMD3, PSMD4, PSMD5, PSMD6, PSMD8, PSMD9, PSME1, PSME2, PTBP1, PTGES, PTGES2, PTGIS, PTGR2, PTGR3, PTH2, PTK2, PTMS, PTPA, PTS, PURA, PURB, PXDN, PXMP2, PYGB, PYGL, PYGM, QDPR, QKI, QSOX1, RAB10, RAB14, RAB18, RAB1A, RAB1B, RAB21, RAB2A, RAB34, RAB3D, RAB43, RAB5A, RAB5B, RAB5C, RAB6A, RAB7A, RAB8A, RAC1, RALB, RALY, RAN, RAP1B, RAP2B, RASIP1, RBBP7, RBBP9, RBM47, RBMX, RCN2, RCN3, RDH13, REEP5, REEP6, RETN, RGL3, RGS11, RHEB, RHOA, RHOG, RIDA, RIGI, RIN1, RIOX1, RIPK1, RLIM, RMDN3, ROCK2, RPE, RPIA, RPL14, RPN1, RPN2, RRAS, RRAS2, RRBP1, RSU1, RTN3, RTN4, S100A6, SACM1L, SAFB2, SAMM50, SAR1A, SAR1B, SBDS, SCFD1, SCLY, SCN2A, SCO1, SCP2, SCRN3, SCRT1, SEC13, SELENOF, SEPTIN7, SEPTIN9, SERPINF1, SERPINF2, SET, SF3B1, SFPQ, SFXN1, SFXN3, SGCD, SGO2, SGPL1, SGTA, SHC2, SIK2, SIRT2, SKP1, SLC25A10, SLC25A6, SLFN5, SLMAP, SMG8, SMTN, SMU1, SND1, SNRPD2, SNRPD3, SNTA1, SNTB1, SNTB2, SNX1, SNX17, SNX18, SNX2, SNX3, SNX5, SNX6, SNX9, SON, SOX30, SPAG1, SPCS2, SPNS1, SPTA1, SPTAN1, SPTBN1, SRP68, SRR, SRRM1, SRRM2, SRRT, SRSF1, SRSF2, SRSF3, SRSF4, SRSF7, SSBP1, STAB1, STAT1, STAT3, STAU1, STIM1, STIP1, STK10, STK24, STK35, STS, STT3A, STT3B, STUB1, STX12, STX18, STX4, STX6, SUGP2, SULF1, SULT1A1, SULT1E1, SUMO3, SUOX, SUPT20H, SURF4, SURF6, SVIL, SYK, SYNC, SYNE1, SYNE2, SYNE4, TACC1, TAOK2, TAP2, TAPBP, TBCA, TBCB, TBCD, TBCEL, TBL2, TCF4, TECR, TEKT4, TEX10, TGFB3, TGM2, THRB, THRSP, TIMM10, TIMM13, TIMM44, TIMM50, TIMM9, TJP2, TKT, TLN1, TLN2, TMCO1, TMED2, TMED5, TMED9, TMLHE, TMOD3, TMX2, TNIK, TNPO3, TNS2, TOMM34, TOMM7, TOP1, TOP2B, TPD52L2, TPM1, TPM2, TPM3, TPM4, TPMT, TPP1, TPP2, TPPP, TPPP3, TPT1, TRAP1, TRARG1, TRIM28, TRNT1, TRPV2, TRPV5, TSN, TSR2, TTC1, TTC34, TTC38, TUFM, TUSC1, TWF1, TXNL1, TXNRD1, TXNRD2, TXNRD3, TYRP1, U2AF2, UAP1, UBA1, UBA3, UBE2K, UBE2N, UBR4, UBXN1, UBXN6, UFL1, UFM1, UFSP2, UGDH, UQCRB, UQCRC1, UQCRC2, UQCRH, UQCRQ, USO1, VAC14, VAMP2, VAMP3, VAMP8, VAPB, VAT1, VBP1, VCAN, VDAC1, VDAC2, VDAC3, VEPH1, VIPAS39, VLDLR, VMA21, VPS16, VPS25, VPS29, VPS35, VPS45, VPS51, VWA3A, VWF, WDR1, WDR11, WDR48, WEE1, WFS1, WLS, XDH, XPO1, XYLT1, YBX3, YIPF5, YKT6, ZFP62, ZHX2
